Source: Rummagene, which extracts columns of genes from supplementary tables. Genes are given as human symbols even where the study used another organism, and not in the table's order.

Genes (61): ACVR1, ALG9, ATR, B3GAT3, B4GALT7, C2CD3, CHRNG, CHST3, COL11A1, COL1A1, COL1A2, COL27A1, COL2A1, CSF1R, CSGALNACT1, CTNNB1, CYP26B1, DIP2C, EXTL3, FGFR3, FLNA, FLNB, GDF5, HHAT, HSPG2, IFT122, INPPL1, JAG1, KMT2D, LBR, LIFR, MAB21L2, MAGEL2, MBTPS1, NANS, NEK9, PAN2, PGM3, PHEX, PISD, POC1A, POP1, PRG4, PRKAR1A, PTH1R, RILPL2, RIN1, RMP64, SBDS, SETBP1, SLC10A7, SLC26A2, SLC35A3, SUCO, TRIP11, TRPV4, TRPV6, TTC28, WDR35, WNT3A, XYLT1
Column: 10038_2024_1229_MOESM3_ESM.docx-0-Gene

Paper: PMC11126378
